Gene lists read by software from the paper's tables and supplementary files (Rummagene). Names were converted to human gene symbols, whatever the organism studied; row order is not kept.

Genes (9): B3GAT1 CCR7 CD27 CD28 CD4 CD8A IL17A IL4 PTPRC
Column: mmc1.docx-0-Antigen

Paper: PMC11762651
